Paper: PMC12046329 (part 2 of 2)
Source: Rummagene, which extracts columns of genes from supplementary tables. Genes are given as human symbols even where the study used another organism, and not in the table's order.

Column: cd-24-1509_supplementary_genesets_suppsm.xlsx-prostate_sig_genes-Unnamed_75
Genes (22): IL2RA ARID5B CROT NRP1 ATF3 ILF3 PSD3 NOL4 CALR CCT5 DPF1 ADAMTS19 BASP1 TK1 ADAMTSL1 LCLAT1 CPEB2 CETN2 KIF14 MRE11 PEX5L SBSN

Column: cd-24-1509_supplementary_genesets_suppsm.xlsx-prostate_sig_genes-Unnamed_76
Genes (20): CAV1 THEM4 CDC7 ITGA5 SCG2 S100A14 IL3RA FGF20 PRPS2 HERC3 PHGR1 RIMS2 MSH2 PTPN11 POLD1 SSX1 TCF19 CDC14B CDCA8 AMER2

Column: cd-24-1509_supplementary_genesets_suppsm.xlsx-prostate_sig_genes-Unnamed_77
Genes (20): ACP1 ADGRL3 CYFIP1 INCENP NAP1L1 CANT1 ABHD12B IL12RB1 G0S2 MGP ESPL1 ATAD2 PKD2L1 TNFAIP8 BTBD3 CTSA RIT1 AMPD3 AMPH SLC25A33

Column: cd-24-1509_supplementary_genesets_suppsm.xlsx-prostate_sig_genes-Unnamed_78
Genes (20): PLEKHH1 AGTR1 GPC3 BCL2 XRCC5 KIFC1 ABLIM2 NKAIN2 VEGFA MKNK2 MT2A CKS1B CCR1 C14orf132 NCAPD2 PPFIA2 NASP PRPF31 PDE4B FGFBP2

Column: cd-24-1509_supplementary_genesets_suppsm.xlsx-prostate_sig_genes-Unnamed_79
Genes (20): CDYL2 ATP4B EXO1 CHODL FGL2 NDST1 PLAU PPP2R1B PCSK1 NEK2 RANBP1 CYP4F22 CXCL1 PTPRN BUB1 DGCR8 DLX6 CNTFR CCT2 GPD1L

Column: cd-24-1509_supplementary_genesets_suppsm.xlsx-prostate_sig_genes-Unnamed_80
Genes (20): NUSAP1 RAD51 CREG1 WNT5A CPZ COL6A3 DHRS2 CAB39L SCNN1G ACTN1 KARS1 CDKN2C PRNP MRE11 IRS2 RAB39B PLA2G2A H2AZ1 KCNH2 NXPH1

Column: cd-24-1509_supplementary_genesets_suppsm.xlsx-prostate_sig_genes-Unnamed_81
Genes (20): RPS6KA3 ZYX KIF4A ORC6 TFDP1 CXCL9 SAP30 CCDC198 DEK EEF1AKMT1 ARPC3 SURF1 CNIH2 ZNF331 RBFOX1 SDC1 NPTX1 NELFE PRF1 FEZF1

Column: cd-24-1509_supplementary_genesets_suppsm.xlsx-prostate_sig_genes-Unnamed_82
Genes (18): DRAP1 CD44 ORC6 BPIFA2 NEB RGS7 GALNT10 PLOD2 PUS1 TMEM134 PITX2 CCND1 TSC22D1 PNP LMNB1 TRH GAA EIF4G2

Column: cd-24-1509_supplementary_genesets_suppsm.xlsx-prostate_sig_genes-Unnamed_83
Genes (20): PCNA KIF22 AMIGO2 PCOLCE SDC4 AHR PDLIM5 PATL1 ADA KPNB1 NCK1 IL7 ITGAV XPOT PEX10 SH3GL2 CEP170 SOX14 OR8A1 RIIAD1

Column: cd-24-1509_supplementary_genesets_suppsm.xlsx-prostate_sig_genes-Unnamed_84
Genes (19): STBD1 NCS1 HEPACAM2 CELSR3 NME3 IL2RG SRM UNG NECTIN1 GREM1 RAD51C WDFY4 CHD7 PDCD6IP TMEM50A CXCL11 RHAG ZBTB45 JPT1

Column: cd-24-1509_supplementary_genesets_suppsm.xlsx-prostate_sig_genes-Unnamed_85
Genes (18): FIGN UBA2 IGFBPL1 OTOP1 EPHA2 LBR ADAMTS1 PFN1 ITGB1 CCL7 DCPS AURKA ID2 GTF3C5 SMC1A PERP IER3 PRKD1

Column: cd-24-1509_supplementary_genesets_suppsm.xlsx-prostate_sig_genes-Unnamed_86
Genes (18): SCG3 DCAF6 CXXC4 HUS1 CCNE1 PKLR NCOA4 ZNF614 TRIM49B LTB AMACR COL5A3 KPNB1 GDE1 NT5C PLK1 FASLG ISLR2

Column: cd-24-1509_supplementary_genesets_suppsm.xlsx-prostate_sig_genes-Unnamed_87
Genes (19): HYCC2 SLC30A4 RHOB PLK4 AK1 ELAVL4 IL17RB CYTL1 NOD1 LRIT2 PSMA7 CDCA3 IGFBP1 CTSH KIF20B AKAP12 GPR88 GPBP1L1 NEURL1B

Column: cd-24-1509_supplementary_genesets_suppsm.xlsx-prostate_sig_genes-Unnamed_88
Genes (19): OTOF NFASC TRA2B HTRA1 PLAUR ASF1B MOBP CAB39L SNAPC3 TOP1 ARHGAP29 DAPP1 SCD GTF2H1 TRMT9B PLTP PTH1R MT2A CD36

Column: cd-24-1509_supplementary_genesets_suppsm.xlsx-prostate_sig_genes-Unnamed_89
Genes (18): UBE2D3 CDCA2 PDS5B TCEAL2 POLD1 NMNAT2 WNT16 CAVIN3 COX5A POLA2 LIMA1 ODC1 PTK2B MAPRE2 HCLS1 ARPP21 FGF2 TTC6

Column: cd-24-1509_supplementary_genesets_suppsm.xlsx-prostate_sig_genes-Unnamed_90
Genes (17): C1QTNF3 GLB1 PEG10 CCN5 KIF2A FGF8 APRT SNTB1 TIMELESS IGF1R CAB39 CDK6 SRSF1 PPRC1 SCN1B PA2G4 PCBP4

Column: cd-24-1509_supplementary_genesets_suppsm.xlsx-prostate_sig_genes-Unnamed_91
Genes (18): ERCC8 PCBP1 COL22A1 PPRC1 TBCEL INF2 ADRM1 PTCH1 HELLS AP2M1 KIF23 STIL DYRK2 CDC25B GADD45A TAC3 LARGE1 PDGFRL

Column: cd-24-1509_supplementary_genesets_suppsm.xlsx-prostate_sig_genes-Unnamed_92
Genes (18): APC H1-0 GREB1 IMPDH2 C22orf31 PIP PPARGC1A ABL1 ITGA2 ENO3 CBFA2T2 PRDX4 MEST UBE2S MAP3K7 NOCT HNRNPA1 VRK2

Column: cd-24-1509_supplementary_genesets_suppsm.xlsx-prostate_sig_genes-Unnamed_93
Genes (18): DTYMK CCNA2 CCL26 HSD17B14 POLB LRRC15 TRIM67 PRKAG1 CHRND PRKDC LYPLAL1 S100A4 PHYHIPL UBQLN1 FUCA2 ZCCHC14 PRIM1 CD81

Column: cd-24-1509_supplementary_genesets_suppsm.xlsx-prostate_sig_genes-Unnamed_94
Genes (19): TNFRSF11B PPIA PSIP1 HMGB3 APLN NHERF1 CDC27 SCG2 VENTX MAFF MRPL3 CSNK2B TLE2 GAGE10 VAPA JPH4 RRAGD RAN SDCBP

Column: cd-24-1509_supplementary_genesets_suppsm.xlsx-prostate_sig_genes-Unnamed_95
Genes (14): LRG1 PLXNA2 RACGAP1 SF3A3 EIF3J SCG3 BARD1 AMPH CD59 ZFP36 EMP1 PRKAA2 CCND1 USP1

Column: cd-24-1509_supplementary_genesets_suppsm.xlsx-prostate_sig_genes-Unnamed_96
Genes (15): EGFR NEGR1 XRCC6 ACTA2 SPAG5 ORC2 RAD21 KCNK1 ATF1 ATF5 SCG5 DAD1 BRWD1 GRIA1 CDKN1C

Column: cd-24-1509_supplementary_genesets_suppsm.xlsx-prostate_sig_genes-Unnamed_97
Genes (15): CDC45 UPF3B SCGN SLC2A1 ZNF672 EFEMP2 POLD3 MYL12A XAGE1B PSMA2 DNM1 RAD51 PLAC8 CAPN3 EDN2

Column: cd-24-1509_supplementary_genesets_suppsm.xlsx-prostate_sig_genes-Unnamed_98
Genes (15): UBE2I SCN3A RAD51AP1 HES6 DUT ODC1 PIN1 RGS16 IDS GAGE12J GUK1 SYNCRIP MATN2 MCM6 IL1R2

Column: cd-24-1509_supplementary_genesets_suppsm.xlsx-prostate_sig_genes-Unnamed_99
Genes (13): TP53 SLC18A1 RBBP4 PTPN21 RSF1 GARIN5B TACC3 XPO1 CDKN1A SYT11 PCOLCE2 TNFRSF1A HDAC2

Column: cd-24-1509_supplementary_genesets_suppsm.xlsx-prostate_sig_genes-Unnamed_100
Genes (14): AKT1 TTC39B KIF18B LSM2 ZACN DCC LCK SFPQ RBL1 SLC35D3 RORA MRPL50 ADRM1 SERPINE2

Column: cd-24-1509_supplementary_genesets_suppsm.xlsx-prostate_sig_genes-Unnamed_101
Genes (15): TMPO SEC61A1 LMCD1 ANXA4 GPC3 PA2G4 ATP13A3 CDC25B DUSP1 VBP1 SLC38A11 REV3L GPC1 KCNMB2 RPS6KA3

Column: cd-24-1509_supplementary_genesets_suppsm.xlsx-prostate_sig_genes-Unnamed_102
Genes (11): PSMA6 MIF PARP14 POLA2 ABI3BP SLC8A1 NGF RFC2 PML SRSF1 BATF

Column: cd-24-1509_supplementary_genesets_suppsm.xlsx-prostate_sig_genes-Unnamed_103
Genes (11): GINS3 BRCA2 RFC5 FEN1 CXCR4 PPP1R3C FUCA1 CDC7 P4HA1 CNBP SNAP25

Column: cd-24-1509_supplementary_genesets_suppsm.xlsx-prostate_sig_genes-Unnamed_104
Genes (10): SORCS1 CDK2 ZNF707 CTCF NOLC1 ACACA GPR65 SLIT3 RPA1 DPYSL4

Column: cd-24-1509_supplementary_genesets_suppsm.xlsx-prostate_sig_genes-Unnamed_105
Genes (10): SMAD2 RRM1 SPX LAMA1 NUDT9 KNL1 KDELR3 TARDBP SLC1A5 SLBP

Column: cd-24-1509_supplementary_genesets_suppsm.xlsx-prostate_sig_genes-Unnamed_106
Genes (10): KMT5A NOLC1 IGF2R CHEK2 RRM2 PAK4 SRRM4 PMEPA1 PDE6G DTNA

Column: cd-24-1509_supplementary_genesets_suppsm.xlsx-prostate_sig_genes-Unnamed_107
Genes (9): ADORA2B GSPT1 SLC38A1 TYMS SPC25 CKAP4 SLBP ST18 COL8A2

Column: cd-24-1509_supplementary_genesets_suppsm.xlsx-prostate_sig_genes-Unnamed_108
Genes (9): BARD1 BCAP31 SLK ST8SIA5 FBN2 TRA2B CCR4 HNRNPA2B1 HS3ST1

Column: cd-24-1509_supplementary_genesets_suppsm.xlsx-prostate_sig_genes-Unnamed_109
Genes (9): MYBL2 STMN1 CD44 CAVIN1 IGFBP2 STMN2 DCTPP1 DDB1 ETF1

Column: cd-24-1509_supplementary_genesets_suppsm.xlsx-prostate_sig_genes-Unnamed_110
Genes (9): TACC3 SMC3 P2RX4 TROAP SYN3 RPL6 NFX1 PFN2 NR3C1

Column: cd-24-1509_supplementary_genesets_suppsm.xlsx-prostate_sig_genes-Unnamed_111
Genes (9): KLF6 GATA1 TENT4A SYP RNASEH2A TOMM70 TARDBP SDC4 RAD52

Column: cd-24-1509_supplementary_genesets_suppsm.xlsx-prostate_sig_genes-Unnamed_112
Genes (9): CD44 CUL3 KLF6 ADCY6 PTGES3 SYT1 DEK GPC4 TFDP1

Column: cd-24-1509_supplementary_genesets_suppsm.xlsx-prostate_sig_genes-Unnamed_113
Genes (9): ARL4A MAPK14 ARL6IP1 TK1 PSMA1 CENPM SYT11 GADD45B CCN1

Column: cd-24-1509_supplementary_genesets_suppsm.xlsx-prostate_sig_genes-Unnamed_114
Genes (9): RAD51C H2BC12 PSMC6 DGUOK TNFAIP3 CXCL8 TMPO SYT13 HOPX

Column: cd-24-1509_supplementary_genesets_suppsm.xlsx-prostate_sig_genes-Unnamed_115
Genes (9): MYC GLIPR1 SYT4 CA12 CTPS1 GPR83 POLL TOP2A CBX5

Column: cd-24-1509_supplementary_genesets_suppsm.xlsx-prostate_sig_genes-Unnamed_116
Genes (9): HEXA RFC1 TOPBP1 AMD1 SMAD5 ITGA6 HSPE1 ANPEP TAAR1

Column: cd-24-1509_supplementary_genesets_suppsm.xlsx-prostate_sig_genes-Unnamed_117
Genes (9): TRIP13 P3H1 TAGLN3 POLD2 MPG CD48 CBX1 BGN FAM120A

Column: cd-24-1509_supplementary_genesets_suppsm.xlsx-prostate_sig_genes-Unnamed_118
Genes (8): TTK DRC1 CHMP1A PPP1R15A PPM1G DUT DSCC1 VEGFC

Column: cd-24-1509_supplementary_genesets_suppsm.xlsx-prostate_sig_genes-Unnamed_119
Genes (9): TMEM176A TUBGCP3 POLA1 DKC1 MMP14 HNRNPD PGM2 ILF3 SELP

Column: cd-24-1509_supplementary_genesets_suppsm.xlsx-prostate_sig_genes-Unnamed_120
Genes (9): SERBP1 TMEM176B SGCD TYMS AGO4 PIM1 YTHDC1 DEPDC1 GLIPR2

Column: cd-24-1509_supplementary_genesets_suppsm.xlsx-prostate_sig_genes-Unnamed_121
Genes (9): TPH1 PRDX5 UPF3B CCNT1 CSTF2 DCK RALA SMPDL3A PLOD1

Column: cd-24-1509_supplementary_genesets_suppsm.xlsx-prostate_sig_genes-Unnamed_122
Genes (9): TGFB1 MATN3 PRDX4 USP1 NAGK UCHL1 CDKN2C PLSCR1 ZWINT

Column: cd-24-1509_supplementary_genesets_suppsm.xlsx-prostate_sig_genes-Unnamed_123
Genes (9): FURIN CDKN1B MYL9 WAC ZACN EIF4E ATRX MYC BCAM

Column: cd-24-1509_supplementary_genesets_suppsm.xlsx-prostate_sig_genes-Unnamed_124
Genes (8): TK2 SERPINB6 SLC6A8 ODC1 BRS3 TCF19 WDHD1 LIG3

Column: cd-24-1509_supplementary_genesets_suppsm.xlsx-prostate_sig_genes-Unnamed_125
Genes (8): XRCC1 CALU USP1 CSTF3 RAD1 TKTL1 NUP50 TNFSF11

Column: cd-24-1509_supplementary_genesets_suppsm.xlsx-prostate_sig_genes-Unnamed_126
Genes (7): GTF2H5 LBR MT1E RPL22 PRRX1 SLC7A5 GPX4

Column: cd-24-1509_supplementary_genesets_suppsm.xlsx-prostate_sig_genes-Unnamed_127
Genes (7): LRRC8C ATP7A NBN HNRNPA3 HPRT1 TNFRSF12A RBL1

Column: cd-24-1509_supplementary_genesets_suppsm.xlsx-prostate_sig_genes-Unnamed_128
Genes (7): MT2A NCBP1 FMOD PTTG1 NUMA1 CCNE1 BOLA2

Column: cd-24-1509_supplementary_genesets_suppsm.xlsx-prostate_sig_genes-Unnamed_129
Genes (7): SDC3 UBR7 CASP3 GPX4 ID2 RAD54L RPLP0

Column: cd-24-1509_supplementary_genesets_suppsm.xlsx-prostate_sig_genes-Unnamed_130
Genes (7): MPC2 TIPARP EFNA5 ABCE1 POLE4 SH3BGRL2 GEM

Column: cd-24-1509_supplementary_genesets_suppsm.xlsx-prostate_sig_genes-Unnamed_131
Genes (7): PRP4K PLAUR TUBG1 CDA PKP1 SNX9 EIF1AX

Column: cd-24-1509_supplementary_genesets_suppsm.xlsx-prostate_sig_genes-Unnamed_132
Genes (7): PLEC CTCF UCK2 ANXA2 MYLK YWHAE ALYREF

Column: cd-24-1509_supplementary_genesets_suppsm.xlsx-prostate_sig_genes-Unnamed_133
Genes (7): MRPL40 CNOT9 ARID4A TGFB1 MCM7 BMP2 PGAM2

Column: cd-24-1509_supplementary_genesets_suppsm.xlsx-prostate_sig_genes-Unnamed_134
Genes (7): NPR2 TUBB CUL1 SFRP1 YWHAQ DDIT3 ICOS

Column: cd-24-1509_supplementary_genesets_suppsm.xlsx-prostate_sig_genes-Unnamed_135
Genes (7): REV3L PRKCA SMC6 VDAC1 UPF1 ALCAM PLOD3

Column: cd-24-1509_supplementary_genesets_suppsm.xlsx-prostate_sig_genes-Unnamed_136
Genes (7): EDF1 SLC37A4 IL6 DR1 LTB ZW10 SMARCC1

Column: cd-24-1509_supplementary_genesets_suppsm.xlsx-prostate_sig_genes-Unnamed_137
Genes (7): ENPP1 GSDME PA2G4 APLP1 CXCR4 MNAT1 SNRPD2

Column: cd-24-1509_supplementary_genesets_suppsm.xlsx-prostate_sig_genes-Unnamed_138
Genes (7): HNRNPU TMED2 FBLN2 EFNA3 SSRP1 SMC2 IL33R

Column: cd-24-1509_supplementary_genesets_suppsm.xlsx-prostate_sig_genes-Unnamed_139
Genes (7): MYO1C MSX1 RBM14 STX3 CP NAP1L1 HDDC2

Column: cd-24-1509_supplementary_genesets_suppsm.xlsx-prostate_sig_genes-Unnamed_140
Genes (7): PTX3 PSMD3 RAE1 KLF7 RPA2 ANP32E IFNGR1

Column: cd-24-1509_supplementary_genesets_suppsm.xlsx-prostate_sig_genes-Unnamed_141
Genes (7): UMPS PLIN2 FZD8 CCN2 SQLE RRM1 HMGB3

Column: cd-24-1509_supplementary_genesets_suppsm.xlsx-prostate_sig_genes-Unnamed_142
Genes (7): EIF1B ORC6 JUN IL18R1 CHST3 IPO7 SF3A1

Column: cd-24-1509_supplementary_genesets_suppsm.xlsx-prostate_sig_genes-Unnamed_143
Genes (7): TPD52 FERMT2 RAD21 AHNAK CDK4 LSM7 AK3

Column: cd-24-1509_supplementary_genesets_suppsm.xlsx-prostate_sig_genes-Unnamed_144
Genes (7): NUDT21 POLE ERH LXN CDK4 DKK1 PRKCH

Column: cd-24-1509_supplementary_genesets_suppsm.xlsx-prostate_sig_genes-Unnamed_145
Genes (7): B4GALNT2 TNFRSF8 RBX1 SNAI2 CDKN1A RPL14 RASAL2

Column: cd-24-1509_supplementary_genesets_suppsm.xlsx-prostate_sig_genes-Unnamed_146
Genes (7): HOXC10 DST PSMB3 BRMS1L PPARGC1A SYNGR2 SRSF6

Column: cd-24-1509_supplementary_genesets_suppsm.xlsx-prostate_sig_genes-Unnamed_147
Genes (7): CTPS1 IFRD1 GMPR2 RPS6KA5 BCL2 TPM4 GALM

Column: cd-24-1509_supplementary_genesets_suppsm.xlsx-prostate_sig_genes-Unnamed_148
Genes (7): CUL4A RAD50 DCTN4 GCNT2 DCN POU2F1 NCBP2

Column: cd-24-1509_supplementary_genesets_suppsm.xlsx-prostate_sig_genes-Unnamed_149
Genes (7): GLO1 COX17 SLC7A1 GJA1 TRA2B EOMES HAS1

Column: cd-24-1509_supplementary_genesets_suppsm.xlsx-prostate_sig_genes-Unnamed_150
Genes (7): FOXN3 CSE1L KLHL24 PMP22 CMPK2 NOP2 NDUFAB1

Column: cd-24-1509_supplementary_genesets_suppsm.xlsx-prostate_sig_genes-Unnamed_151
Genes (7): PAICS SCARB1 IGFBP4 HMGA1 CCNO PTRH2 CUL1

Column: cd-24-1509_supplementary_genesets_suppsm.xlsx-prostate_sig_genes-Unnamed_152
Genes (6): NHP2 STAG1 SLC25A1 RHOH SS18 COPA

Column: cd-24-1509_supplementary_genesets_suppsm.xlsx-prostate_sig_genes-Unnamed_153
Genes (6): CLNS1A CDC6 LRP1 LUC7L3 SDC2 TRAIP

Column: cd-24-1509_supplementary_genesets_suppsm.xlsx-prostate_sig_genes-Unnamed_154
Genes (6): ITGA2 PPM1D TRIM28 PRMT5 MYO1E CASP6

Column: cd-24-1509_supplementary_genesets_suppsm.xlsx-prostate_sig_genes-Unnamed_155
Genes (6): FLNA CUL5 NME1 CXCL10 VHL RSL1D1

Column: cd-24-1509_supplementary_genesets_suppsm.xlsx-prostate_sig_genes-Unnamed_156
Genes (6): DDX39A SNX14 HNRNPC FOXO3 MFAP5 SRSF2

Column: cd-24-1509_supplementary_genesets_suppsm.xlsx-prostate_sig_genes-Unnamed_157
Genes (6): PDGFB PTHLH IRF6 COPS5 XPO1 MARCKS

Column: cd-24-1509_supplementary_genesets_suppsm.xlsx-prostate_sig_genes-Unnamed_158
Genes (6): IL10RA PBK TGFBR3 XRCC6 HNRNPD B3GALT6

Column: cd-24-1509_supplementary_genesets_suppsm.xlsx-prostate_sig_genes-Unnamed_159
Genes (6): MAP6 ORC5 SLC2A5 PMS2 SFRP4 SLC25A3

Column: cd-24-1509_supplementary_genesets_suppsm.xlsx-prostate_sig_genes-Unnamed_160
Genes (6): LGALS1 ASF1A SAP30 SRPX MRPL9 TNFSF10

Column: cd-24-1509_supplementary_genesets_suppsm.xlsx-prostate_sig_genes-Unnamed_161
Genes (6): RGS4 SPRED2 EFNA1 KATNA1 EXOSC8 POLE3

Column: cd-24-1509_supplementary_genesets_suppsm.xlsx-prostate_sig_genes-Unnamed_162
Genes (6): SELL GLRX HNRNPD POLD2 MLH1 CDH6

Column: cd-24-1509_supplementary_genesets_suppsm.xlsx-prostate_sig_genes-Unnamed_163
Genes (6): SERPINC1 H2AZ1 NUP107 ACKR3 SAT1 POLA2

Column: cd-24-1509_supplementary_genesets_suppsm.xlsx-prostate_sig_genes-Unnamed_164
Genes (6): ORC2 AIMP2 PAM NT5E HIRA CDCP1

Column: cd-24-1509_supplementary_genesets_suppsm.xlsx-prostate_sig_genes-Unnamed_165
Genes (6): HIF1A NOP56 TP53 DPYSL3 RORA TGFBI

Column: cd-24-1509_supplementary_genesets_suppsm.xlsx-prostate_sig_genes-Unnamed_166
Genes (6): PRDX3 PPIB TFRC SYNCRIP DCN COCH

Column: cd-24-1509_supplementary_genesets_suppsm.xlsx-prostate_sig_genes-Unnamed_167
Genes (6): SIAH2 TGM2 CSF1 MRPS18B TLE3 HMGA1

Column: cd-24-1509_supplementary_genesets_suppsm.xlsx-prostate_sig_genes-Unnamed_168
Genes (6): F2RL2 PSIP1 NUCLEOLIN PLAC8 EPRS1 SGCG

Column: cd-24-1509_supplementary_genesets_suppsm.xlsx-prostate_sig_genes-Unnamed_169
Genes (6): RAD23B FBP1 KPNA2 ITGB3 DDX39A UCK2

Column: cd-24-1509_supplementary_genesets_suppsm.xlsx-prostate_sig_genes-Unnamed_170
Genes (6): PDLIM4 TPST2 HSP90AB1 E2F2 CA2 SNRPB

Column: cd-24-1509_supplementary_genesets_suppsm.xlsx-prostate_sig_genes-Unnamed_171
Genes (6): EGF IFITM3 PHKG1 RPL34 CTHRC1 CDKN1B

Column: cd-24-1509_supplementary_genesets_suppsm.xlsx-prostate_sig_genes-Unnamed_172
Genes (6): MTHFD2 HMGN2 SRPK1 UMPS ECM2 MYH9

Column: cd-24-1509_supplementary_genesets_suppsm.xlsx-prostate_sig_genes-Unnamed_173
Genes (6): CRLF1 CDKN1C SRSF10 HUWE1 WEE1 MAD2L1

Column: cd-24-1509_supplementary_genesets_suppsm.xlsx-prostate_sig_genes-Unnamed_174
Genes (6): SNRPD1 AREG COL6A1 DHX15 PRDX4 GRHPR

Column: cd-24-1509_supplementary_genesets_suppsm.xlsx-prostate_sig_genes-Unnamed_175
Genes (6): IL15 CASP8AP2 MCM4 PCK1 ABCB1 PHF5A

Column: cd-24-1509_supplementary_genesets_suppsm.xlsx-prostate_sig_genes-Unnamed_176
Genes (6): MCM7 FASTKD4 INHA RNH1 RPS5 SMARCC1

Column: cd-24-1509_supplementary_genesets_suppsm.xlsx-prostate_sig_genes-Unnamed_177
Genes (6): SHMT1 IRF8 SLC12A2 GAS1 CCT7 HSPA5

Column: cd-24-1509_supplementary_genesets_suppsm.xlsx-prostate_sig_genes-Unnamed_178
Genes (6): NOTCH2 PRPS1 PRSS2 NDST2 GUCY1B1 HDGF

Column: cd-24-1509_supplementary_genesets_suppsm.xlsx-prostate_sig_genes-Unnamed_179
Genes (6): DIAPH3 RPS6 AHCY TNPO2 NEDD4L CADM1

Column: cd-24-1509_supplementary_genesets_suppsm.xlsx-prostate_sig_genes-Unnamed_180
Genes (6): OXTR SMAD3 PRAF2 TPBG SNRPB2 NUP153

Column: cd-24-1509_supplementary_genesets_suppsm.xlsx-prostate_sig_genes-Unnamed_181
Genes (6): MAP3K20 XPNPEP1 SCG2 PSMC4 PSMC3IP GSTO1

Column: cd-24-1509_supplementary_genesets_suppsm.xlsx-prostate_sig_genes-Unnamed_182
Genes (6): XRCC6 CDC20 CXCL6 IL6 HSPA8 TWSG1

Column: cd-24-1509_supplementary_genesets_suppsm.xlsx-prostate_sig_genes-Unnamed_183
Genes (6): CDC42SE2 MMP1 G3BP1 PNN TUFM SLC6A6

Column: cd-24-1509_supplementary_genesets_suppsm.xlsx-prostate_sig_genes-Unnamed_184
Genes (5): HUS1 PLAGL1 RRP9 TNFAIP3 MAP3K1

Column: cd-24-1509_supplementary_genesets_suppsm.xlsx-prostate_sig_genes-Unnamed_185
Genes (6): DMD CAPG CDC45 LDHC APLP1 RBBP7

Column: cd-24-1509_supplementary_genesets_suppsm.xlsx-prostate_sig_genes-Unnamed_186
Genes (6): TYMS PDS5B CAP2 MEIS1 PLPP1 AKAP12

Column: cd-24-1509_supplementary_genesets_suppsm.xlsx-prostate_sig_genes-Unnamed_187
Genes (6): TES HNRNPU SPRY4 NOP56 MXRA5 ILF2

Column: cd-24-1509_supplementary_genesets_suppsm.xlsx-prostate_sig_genes-Unnamed_188
Genes (6): MXD3 FOXC2 SCN9A KIF5A VDAC3 SRSF2

Column: cd-24-1509_supplementary_genesets_suppsm.xlsx-prostate_sig_genes-Unnamed_189
Genes (6): SHE IMPDH2 PPP1R8 NTM MT2A LALBA

Column: cd-24-1509_supplementary_genesets_suppsm.xlsx-prostate_sig_genes-Unnamed_190
Genes (6): NUP98 SF3B3 PDCD2L ENO2 GSPT1 COL5A1

Column: cd-24-1509_supplementary_genesets_suppsm.xlsx-prostate_sig_genes-Unnamed_191
Genes (6): CDKN2A GPC1 NOP16 CCND3 FAS EWSR1

Column: cd-24-1509_supplementary_genesets_suppsm.xlsx-prostate_sig_genes-Unnamed_192
Genes (6): AK2 BDNF HDLBP SRSF7 LRIG1 KIF5B

Column: cd-24-1509_supplementary_genesets_suppsm.xlsx-prostate_sig_genes-Unnamed_193
Genes (6): GNL3 HACL2 MTF2 CIT SWAP70 ADAM12

Column: cd-24-1509_supplementary_genesets_suppsm.xlsx-prostate_sig_genes-Unnamed_194
Genes (6): ING3 EXOSC7 PVR SLC39A8 E2F4 NCAN

Column: cd-24-1509_supplementary_genesets_suppsm.xlsx-prostate_sig_genes-Unnamed_195
Genes (6): BCL3 RABGAP1L MRPL23 CXCL12 TGM2 JPT1

Column: cd-24-1509_supplementary_genesets_suppsm.xlsx-prostate_sig_genes-Unnamed_196
Genes (6): TGM2 PDGFRB ETS1 POP7 PURA RAD23B

Column: cd-24-1509_supplementary_genesets_suppsm.xlsx-prostate_sig_genes-Unnamed_197
Genes (6): RPS10 MEIS2 SYNCRIP SLIT2 HOXB9 PNP

Column: cd-24-1509_supplementary_genesets_suppsm.xlsx-prostate_sig_genes-Unnamed_198
Genes (6): EIF2S1 AGER SELENBP1 NOTCH2 PAFAH1B1 PHB1

Column: cd-24-1509_supplementary_genesets_suppsm.xlsx-prostate_sig_genes-Unnamed_199
Genes (6): COLGALT1 LYAR ETV4 FOSL2 WRN DDX21

Column: cd-24-1509_supplementary_genesets_suppsm.xlsx-prostate_sig_genes-Unnamed_200
Genes (6): GPX7 PAN2 H2AZ2 CD86 CYC1 SULT2B1

Column: cd-24-1509_supplementary_genesets_suppsm.xlsx-prostate_sig_genes-Unnamed_201
Genes (5): SPC24 ODF2 WIPF1 TGFB3 PABPC1
